Paper: PMC5896562 (part 23 of 67)
Gene lists read by software from the paper's tables and supplementary files (Rummagene). Names were converted to human gene symbols, whatever the organism studied; row order is not kept.

Column: NIHMS882515-supplement-Supp_Table_4.xlsx-GSEA_Genesets_Analyzed-COX7C
Caption: to annotate differentially enriched biological pathways (Fig. 2b, c, Extended Data Fig. 4, and **Supplementary Table 4a–f**)
Genes (1484): A2M, AATF, ABCA7, ABCB10, ABCB8, ABHD14B, ABHD5, ABL1, ACAA2, ACACA, ACAP2, ACBD4, ACIN1, ACLY, ACO2, ACOT2, ACOT7, ACP1, ACSBG1, ACSS3, ACTB, ACTR1A, ACTR2, ACYP1, ADAM23, ADAP1, ADAR, ADCY3, ADCY7, ADD1, ADGRV1, ADO, ADORA2A, ADORA2B, ADRA2B, AEBP1, AFDN, AGL, AGPAT2, AGPS, AHCY, AHR, AHSA1, AIFM1, AIFM2, AIG1, AKAP1, AKAP13, AKT2, ALAD, ALCAM, ALDH3A1, ALDH4A1, ALDH7A1, ALG12, ALG3, ALKBH2, AMIGO1, AMMECR1, AMPH, ANAPC1, ANAPC11, ANAPC5, ANG, ANKRA2, ANKRD23, ANLN, ANP32A, ANTXR2, ANXA4, AP1B1, AP1S1, AP2B1, AP3S1, APOC2, AR, ARF1, ARF3, ARF6, ARFIP1, ARHGAP10, ARHGAP20, ARHGAP22, ARHGAP5, ARHGEF10L, ARHGEF11, ARHGEF12, ARHGEF17, ARHGEF19, ARHGEF2, ARHGEF25, ARHGEF3, ARIH1, ARMCX5, ARPC5, ARRB2, ARRDC2, ARSB, ASAH1, ASAP1, ASB3, ASH2L, ASRGL1, ATF2, ATF4, ATF7IP, ATG12, ATP1B3, ATP2A1, ATP5F1A, ATP5F1D, ATP5MC1, ATP5ME, ATP5MG, ATP5PB, ATP5PF, ATP6AP2, ATP6V0A2, ATP6V0E1, ATP6V0E2, ATP6V1F, ATP8A1, ATP9A, ATR, AURKA, B2M, B4GALT1, B4GALT2, B4GALT3, B4GALT4, B4GALT5, BABAM2, BAD, BAIAP2, BCAN, BCAR1, BCAT2, BCKDHB, BCKDK, BCL2L1, BECN1, BEX2, BFAR, BICD1, BIK, BIRC2, BIRC3, BIRC5, BLTP1, BMI1, BMPR1A, BMPR2, BNIP2, BPNT2, BRCA2, BRD4, BRD8, BRMS1, BST2, BUB1B, C12orf76, C17orf58, C1orf216, C1orf54, C2orf76, C3orf52, C5orf22, CA2, CACTIN, CACUL1, CALD1, CALM3, CANT1, CANX, CARD8, CASP7, CAT, CAVIN1, CBS, CBX2, CCDC86, CCDC88A, CCNB1, CCNB1IP1, CCND3, CCNE1, CCNE2, CCNG1, CCNG2, CCNH, CCNO, CCNT1, CCS, CCT6B, CCT8, CD200, CD22, CD36, CD46, CD58, CD59, CD68, CD74, CD81, CD83, CDC123, CDC16, CDC20, CDC23, CDC25A, CDC25B, CDC42, CDC42BPA, CDC42BPB, CDC42BPG, CDC6, CDCA8, CDH19, CDK1, CDK11A, CDK2, CDK4, CDK5, CDK6, CDKN1A, CDKN1C, CDKN2AIP, CELSR2, CENPA, CENPE, CENPF, CEP250, CEP57, CERS1, CFLAR, CHD1, CHEK2, CHPF2, CHRM3, CHST15, CITED2, CKAP2, CKAP4, CLASP2, CLCN3, CLIC1, CLINT1, CLN3, CLN5, CLOCK, CLPTM1L, CLTC, CMTM3, CMTM6, CNN3, CNOT1, CNOT2, CNP, CNTN1, COA1, COIL, COL3A1, COL4A6, COPA, COPB1, COPB2, CORO1C, COX16, COX17, COX18, COX4I1, COX6C, COX7A2, COX7C, CPA2, CPNE3, CPS1, CPSF1, CPT2, CRABP1, CRAT, CREB3, CREB3L2, CREB3L4, CREB5, CREBBP, CREG1, CRELD2, CREM, CRIP2, CRK, CRY1, CRYZ, CSNK2A1, CTCF, CTPS1, CTRL, CUL1, CX3CL1, CXCR4, CYB5B, CYCS, CYFIP1, CYP4V2, CYP51A1, CYTH3, DAB2, DACH1, DAG1, DAP, DARS1, DAXX, DAZAP2, DBN1, DCP1B, DCP2, DCPH1, DDAH1, DDAH2, DDB1, DDIT3, DDIT4, DDX10, DDX27, DDX39A, DENND11, DENND1B, DENND1C, DEPTOR, DERL2, DERL3, DGAT1, DGKG, DHCR24, DHCR7, DHRS12, DHRS2, DHX32, DIABLO, DIDO1, DIS3, DKC1, DLX1, DNAJB1, DNM1, DNMT1, DOCK4, DOCK9, DOK1, DOK5, DORIP1, DPEP1, DPY19L1, DPYSL2, DPYSL5, DRAP1, DSCC1, DST, DUSP1, DUSP5, DUSP6, DVL3, DYNC1I2, DYNC1LI1, DYNC2H1, DYNLL2, DYRK3, DZIP3, E2F3, E2F6, ECM1, ECPAS, EDA2R, EDC3, EEF1AKMT1, EEF1B2, EEF2, EFCAB14, EGFL7, EIF1AX, EIF3B, EIF3F, EIF3J, EIF4G2, EIF4H, ELAVL1, ELL2, ELOVL2, EMC1, ENAH, ENDOD1, ENG, ENO1, ENPP1, ENTREP3, EP300, EPHB3, EPN2, EPRS1, EPS8, ERBIN, ERCC2, ERLIN1, ERRFI1, ESPL1, ETS2, EXO1, EXOSC8, EZH2, EZR, F11R, F3, FABP5, FAM114A1, FAM53B, FANCI, FASN, FBN1, FBXL14, FBXO17, FBXO33, FDX1, FDXR, FEZ1, FGF12, FGF13, FGF2, FGFR1, FGFR3, FH, FHL1, FKBP1A, FKTN, FNTB, FOS, FOXD1, FOXD3, FOXO3, FOXO4, FPGS, FPGT, FRMD4A, FUCA1, FXR1, FXYD3, FZD5, FZR1, GABPB1, GADD45G, GART, GAS2, GAS6, GAS7, GBP1, GCDH, GCH1, GCLM, GDAP1, GDF10, GDF11, GEM, GEMIN7, GFOD1, GIT2, GJA1, GJB2, GK, GLDC, GLI3, GLMN, GLMP, GLRB, GLUD1, GM2A, GMNN, GNA12, GNAI3, GNAQ, GNB1, GNB4, GNE, GNG2, GNPAT, GNS, GOLGA4, GOLGA8A, GOPC, GPAT4, GPATCH2L, GPC1, GPR37, GPRC5B, GRB2, GRIA4, GSDME, GSE1, GTF2F2, GTF2IRD1, GTPBP3, H2AC4, H2AX, H2AZ2, H2BC11, H2BC17, H2BC21, H3-3B, H3-5, H3C10, H3C2, H4C11, HACD3, HBG1, HDAC1, HDAC2, HDAC3, HDAC4, HDGF, HECTD4, HEXIM2, HIP1, HIP1R, HK1, HK2, HLA-B, HLA-DMB, HLA-DRA, HMGCR, HMMR, HMOX1, HNMT, HNRNPC, HNRNPU, HOMER1, HOMER3, HS2ST1, HSF2, HSP90AA1, HSPA1A, HSPA1B, HSPA2, HSPA5, HSPD1, HTRA1, IARS1, IARS2, ID2, IDH3B, IFI16, IFIH1, IFIT5, IFITM1, IFNAR2, IGFBP4, IGFBP7, IKBIP, IKBKG, IL10RB, IL12A, IL17RB, IL20RA, IL6ST, ILF2, ILK, IMPA2, INPP1, INPP5A, INPPL1, INSIG1, IPPK, IQGAP1, IQSEC2, IRF1, IRS1, ISG20, ITGA4, ITGA5, ITGB1BP1, ITGBL1, ITM2C, ITPKB, ITPR1, ITPR2, IVD, JAG1, JAGN1, JAKMIP2, JDP2, JUN, KAT6A, KAT6B, KAT8, KCNAB3, KCNH2, KCNIP2, KCNJ10, KCNN4, KCTD1, KDELR1, KDELR2, KDM4B, KIAA0232, KIF11, KIF14, KIF15, KIF21B, KIF22, KIF23, KLF11, KLF12, KLF4, KLF5, KLF6, KLRG1, KMT2E, KPNA4, KRT18, KTN1, LAMA3, LAMTOR5, LAP3, LARS1, LATS2, LBH, LDAH, LDHB, LEF1, LENG1, LGMN, LGR5, LHFPL6, LHX6, LIG3, LIG4, LIPT1, LITAF, LIX1, LLGL1, LLGL2, LMTK2, LNPEP, LPAR4, LPIN2, LPL, LRIG1, LRP1, LRP2, LRP6, LRRC59, LRRN1, LSM14A, LSM3, LSM4, LSMEM1, LSR, LTA4H, LTB4R, LTBP4, LTK, LTN1, LUC7L, LUM, LUZP1, LYAR, LYN, MACC1, MACF1, MAD2L1, MAFF, MAG, MAGEA3, MAGED2, MAGEH1, MAGOH, MAL, MANEA, MAOA, MAP1B, MAP2, MAP2K1, MAP2K2, MAP2K3, MAP3K10, MAP3K11, MAP3K14, MAP3K5, MAP3K6, MAP3K7, MAP7D2, MAPK1, MAPK3, MAPK7, MAPT, MAT1A, MATN2, MBTPS1, MCAM, MCAT, MCCC2, MCF2L, MCL1, MCM2, MCM3, MCM5, MCM7, MCTP1, MCUB, MDFIC, MDK, MDM2, MDM4, MED1, MED4, MED7, MEF2D, MEIS1, MEIS2, MEST, METTL6, MFGE8, MFSD1, MGAT4B, MGP, MGRN1, MID1, MLLT6, MLYCD, MMP11, MMP2, MMS22L, MNAT1, MOB2, MORC3, MPDU1, MPDZ, MPHOSPH6, MRPL12, MRTFA, MSMO1, MT1A, MT3, MTAP, MTF2, MTFR1L, MTHFD2, MTHFD2L, MTIF2, MTMR14, MTMR6, MTO1, MTOR, MTSS1, MTTP, MTUS1, MTX1, MYB, MYO1E, MYO6, MYO9B, NAA16, NADK, NAGA, NAMPT, NANOS1, NAP1L1, NAP1L4, NASP, NBL1, NBPF1, NCAPD2, NCAPH, NCBP2, NCK1, NCK2, NCS1, NDRG1, NDST1, NDUFA12, NDUFA13, NDUFA9, NDUFAF3, NDUFB7, NDUFB9, NDUFC1, NDUFS1, NECAP2, NECTIN2, NEDD4L, NEK2, NEK6, NELFA, NEMF, NET1, NF1, NF2, NFIB, NFIC, NFKBIA, NFYA, NHP2, NKX6-1, NOB1, NOD2, NOLC1, NPAT, NPM1, NPM2, NPR2, NQO1, NR0B1, NR1D2, NR2F1, NR3C1, NR4A1, NR4A3, NR6A1, NRDC, NRG4, NRL, NSF, NSG1, NSMAF, NUDCD3, NUDT19, NUDT3, NUFIP1, NUP153, NUP43, NUP62, NUP62CL, NUP98, NUPR1, NUSAP1, OAT, OAZ1, OAZ3, ODR4, OFD1, ONECUT2, ORC1, ORMDL1, OS9, OSR2, PA2G4, PABPC3, PABPC4, PACSIN2, PAIP1, PAIP2, PAK5, PANK3, PAPOLA, PARP1, PARP12, PATJ, PAX6, PBX3, PCCB, PCDH7, PCDH9, PCF11, PCNP, PDCD2, PDGFA, PDGFD, PDGFRA, PDIA3, PDK4, PDLIM3, PDLIM7, PDZD11, PEG10, PELI1, PER2, PES1, PEX13, PFAS, PFKL, PGAM1, PGK1, PHACTR2, PHB1, PHC2, PHETA1, PHGDH, PHLDA1, PHLDA2, PHLDA3, PHYH, PI4KA, PIAS2, PIAS3, PICALM, PIF1, PIGT, PIGV, PIK3CB, PIK3CD, PIK3R3, PIKFYVE, PIM1, PIM2, PIMREG, PKD2, PKDCC, PKMYT1, PKN1, PLAT, PLBD1, PLCB4, PLCE1, PLCG1, PLCL1, PLD3, PLEKHA5, PLEKHB2, PLEKHF2, PLK1, PLK3, PLOD2, PLP1, PLPP3, PLPP5, PLPPR2, PLXNA1, PMAIP1, PML, PMM1, PMP22, PMVK, PNMA8A, PNPLA2, PNRC1, PNRC2, POLA1, POLB, POLD1, POLD2, POLE4, POLR1A, POLR2A, POLR2K, POLR3K, POP1, POR, PPAN, PPIA, PPIF, PPIH, PPM1H, PPP1CB, PPP1R3C, PPP2R1A, PPP2R2B, PPP3CA, PPP3CC, PQBP1, PRELID3B, PRIM1, PRKACB, PRKAR1B, PRKAR2A, PRKAR2B, PRKCA, PRKCE, PRKD3, PRKX, PRNP, PRPF18, PRRC2C, PRSS23, PSAT1, PSENEN, PSMA4, PSMA5, PSMB4, PSMB8, PSMB9, PSMC2, PSMC5, PSMD1, PSMD13, PSMD2, PSME1, PSME3, PSMG1, PSMG2, PSRC1, PTBP1, PTGR1, PTK2, PTMA, PTP4A1, PTP4A3, PTPN12, PTPN21, PTPRM, PTPRO, RAB11B, RAB1A, RAB20, RAB27A, RAB2A, RAB30, RAB31, RAB3IP, RAB6A, RAC1, RAD21, RAD51, RAD51B, RAD51D, RAE1, RAF1, RALGDS, RAMP1, RANBP1, RANBP2, RANBP3, RANGAP1, RAP1B, RAP1GAP, RAP1GAP2, RAP1GDS1, RAP2B, RARA, RASA1, RASGRP1, RASSF2, RB1, RBAK, RBFOX1, RBM34, RBM39, RBPMS, RBX1, RCBTB1, RCHY1, RECK, RFC2, RFC4, RFX3, RGR, RGS10, RGS2, RGS3, RHEB, RHNO1, RHOB, RHOC, RHOQ, RHOT1, RHPN2, RIC1, RIF1, RIOK3, RIPK2, RNASE4, RNASET2, RNF113A, RNF141, RNF144B, RNF149, RNF166, RNF213, RNF4, RO60, ROCK2, ROR1, RPA2, RPL10, RPL11, RPL17, RPL18, RPL26, RPL29, RPL3, RPL32, RPL36A, RPL37A, RPL41, RPL5, RPL7, RPL7A, RPL8, RPN2, RPS11, RPS25, RPS27, RPS27A, RPS5, RPS6KA3, RPS6KA4, RPS6KB1, RPS7, RPS8, RRM2, RRP1B, RSL1D1, RSRC1, RSRC2, RSU1, RTRAF, RUBCN, RUNX2, RUVBL1, S100A10, S100A13, S100A4, S100B, S1PR2, SAFB, SALL2, SAMD9, SAR1B, SAT1, SBNO2, SC5D, SCAF11, SCAMP4, SCML1, SCP2, SDC1, SDC2, SDHA, SEC22A, SEC24A, SEC24D, SELENBP1, SELENOK, SELENOS, SEMA3C, SEMA4D, SEMA4F, SEMA5A, SEPHS1, SERHL2, SERINC1, SERINC2, SERTAD3, SESN3, SF3B5, SFPQ, SFRP1, SFXN1, SFXN3, SGCB, SGCD, SGK1, SGMS1, SGO2, SH2B3, SHB, SHKBP1, SHMT1, SHROOM2, SHROOM4, SIAE, SIK3, SIPA1L2, SIRT1, SLC16A1, SLC1A3, SLC1A4, SLC20A1, SLC22A17, SLC25A11, SLC25A12, SLC25A3, SLC25A37, SLC25A4, SLC25A5, SLC26A2, SLC29A1, SLC29A3, SLC2A3, SLC2A6, SLC33A1, SLC35E4, SLC38A1, SLC38A2, SLC39A8, SLC3A2, SLC40A1, SLC43A1, SLC67A1, SLC6A8, SLC7A11, SLC7A6, SLC7A8, SLC9A1, SLC9B2, SLCO4A1, SLFN12, SLU7, SMAD2, SMAD3, SMAGP, SMARCA1, SMARCC2, SMC2, SMC3, SMC4, SMG1, SMIM11, SMIM14, SMOX, SNAI1, SNAP23, SNAPC4, SNRPA1, SNRPB2, SNRPE, SNTB2, SNUPN, SNX10, SOCS5, SOD1, SOD2, SOD3, SON, SORD, SORL1, SOS1, SOS2, SOX10, SOX2, SOX4, SP1, SP100, SP2, SPA17, SPAG4, SPAG5, SPARC, SPAST, SPATA2L, SPCS1, SPEF2, SPOP, SPTBN2, SPTLC2, SPTSSA, SQLE, SREBF2, SRGN, SRP9, SRPK2, SRPRB, SRSF10, SRSF2, SRSF7, SRSF8, SSH1, SSH3, SSR1, ST6GAL1, ST6GALNAC4, STAM, STAT1, STAT5B, STBD1, STC2, STIL, STING1, STRADA, STRADB, STRN, STT3A, STUB1, STX5, SUB1, SUCLG1, SUPT16H, SUPV3L1, SUZ12, SYNGR2, SYTL2, TAB1, TACC1, TACC3, TAF9B, TANK, TAOK3, TARS2, TAX1BP3, TBC1D16, TBC1D3F, TBC1D4, TBC1D9, TBCA, TCF7, TCF7L2, TCN1, TCP1, TET2, TFAP2A, TFDP1, TFDP2, TFIP11, TFPI2, TFR2, TFRC, TGFB3, TGFBR1, TGFBR2, TGFBR3, TIA1, TIAM2, TICAM1, TIMM13, TIMM17A, TIMP2, TIMP3, TK1, TK2, TLE1, TLN1, TMCO4, TMED3, TMEFF1, TMEM147, TMEM176B, TMEM229B, TMEM263, TMEM47, TMEM51, TMEM54, TMEM63A, TMOD1, TMPO, TMPPE, TMT1A, TMX4, TNC, TNFAIP3, TNFAIP6, TNFSF10, TNFSF12, TNIP1, TNK1, TNPO3, TNRC6C, TOE1, TOGARAM1, TOMM40, TOMM70, TOP2B, TOP6BL, TOPBP1, TP53BP1, TP53RK, TPD52L1, TPK1, TPM1, TPRA1, TRAF1, TRAF3IP2, TRAIP, TRAM1, TRAT1, TRIB1, TRIB3, TRIM21, TRIM22, TRIM24, TRIM27, TRIM62, TRIM68, TRIO, TRIP6, TRMT1, TRPS1, TRPV4, TSC1, TSC2, TSPAN3, TTC39A, TTF2, TUBA4A, TUBB2B, TUBD1, TUSC2, TUSC3, TWF2, TXNIP, TXNRD1, TYMP, TYMS, TYR, U2AF1, UAP1, UBA52, UBE2C, UBE2D1, UBE2E1, UBE2L3, UBE2V1, UBE2V2, UBE4B, UBP1, UBQLN4, UBR2, UBR3, UBTD2, UCHL1, UCP2, UGCG, UGGT1, UMPS, UNC119, UNC119B, UPF1, UPF2, UPP1, UQCRFS1, USF2, USP1, USP19, USP22, USP37, USP4, UTP20, VAMP1, VAMP2, VARS2, VCL, VCP, VDAC1, VDAC2, VDR, VEGFA, VHL, VIM, VKORC1, VLDLR, WARS1, WBP11, WDR11, WDR45, WDR48, WLS, WNK1, WNT3, WSCD1, WWC1, WWOX, XBP1, XRCC6, YAF2, YEATS2, YIPF6, YPEL2, YPEL3, YTHDF1, YWHAE, YWHAG, ZBTB35, ZBTB38, ZBTB4, ZCCHC17, ZFAND5, ZFP36L1, ZFR, ZFYVE1, ZFYVE16, ZIK1, ZMIZ1, ZMYND8, ZNF217, ZNF292, ZNF3, ZNF345, ZNF367, ZNF436, ZNF451, ZNF503, ZNF519, ZNF57, ZNF593, ZNF600, ZNF644, ZNF699, ZNF721, ZNF79

Column: NIHMS882515-supplement-Supp_Table_4.xlsx-GSEA_Genesets_Analyzed-COX11
Caption: to annotate differentially enriched biological pathways (Fig. 2b, c, Extended Data Fig. 4, and **Supplementary Table 4a–f**)
Genes (1440): AAGAB, AARS1, AASS, ABCB8, ABCC1, ABCC5, ABCD3, ABHD4, ABI2, ABR, ACAA2, ACACA, ACACB, ACBD4, ACKR3, ACO2, ACOT7, ACOX1, ACSL4, ACSM3, ACTB, ACTG1, ACTG2, ACTR1B, ACTR2, ACVR1, ADA, ADAM10, ADAM12, ADCY2, ADD3, ADGRG6, ADGRL3, ADGRV1, ADI1, ADM, ADORA2A, ADRA1A, ADRB2, AEN, AFG1L, AGO2, AGPAT4, AHNAK, AIFM1, AIMP2, AKAP1, AKAP13, ALDH2, ALDH3A1, ALG9, ALMS1, AMD1, AMOTL1, AMPD3, ANAPC2, ANAPC5, ANKRD13B, ANKRD44, ANO3, ANXA1, ANXA2, AP1G2, AP1S1, AP2S1, AP3B1, AP3M1, AP4B1, AP4E1, APAF1, APBA2, APEX1, APH1B, APOE, APOM, ARAP1, ARF4, ARFIP1, ARFIP2, ARHGAP10, ARHGAP18, ARHGEF1, ARHGEF10L, ARHGEF11, ARHGEF2, ARID1A, ARL6IP5, ARMCX3, ARNT2, ARPP21, ARSA, ARSD, ASF1A, ASIC4, ASNS, ASS1, ASTN2, ATF1, ATF3, ATG10, ATOX1, ATP1A1, ATP2A2, ATP2B1, ATP5F1B, ATP5MC1, ATP5MC3, ATP5MG, ATP5PB, ATP6V0A1, ATP6V0B, ATP6V0D1, ATP6V1A, ATP6V1B1, ATP6V1G1, ATP8B1, ATXN1, ATXN7L1, AUH, B3GALT2, B3GALT6, B3GAT1, BAG1, BAHD1, BAIAP3, BARD1, BAX, BBC3, BCAP29, BCAR1, BCKDK, BCL10, BCL2, BCL2L1, BCL2L11, BCL6, BEX3, BIRC5, BLCAP, BLOC1S3, BLVRA, BMAL2, BMP1, BMP8B, BNIP1, BORCS8, BPHL, BRD2, BRD3, BRD7, BTAF1, BUB1, BUB1B, BUD31, BYSL, C11orf65, C14orf93, C1QBP, C1R, C2CD2L, C5orf24, CA2, CABIN1, CADM2, CALD1, CALM1, CALM3, CALR, CAMK1, CAMKK2, CANT1, CAPN2, CAPN3, CAPNS1, CAPS, CARD10, CARM1, CARS1, CASP3, CBL, CBLB, CCDC85B, CCDC88A, CCDC92, CCL18, CCNA2, CCNB1, CCNB2, CCNE1, CCNG2, CCNL2, CCNT2, CCP110, CCS, CCT8, CD55, CD63, CD68, CD83, CD9, CDAN1, CDC14B, CDC20, CDC26, CDC42BPA, CDC42BPG, CDC42EP2, CDC42EP3, CDC42SE1, CDC45, CDC5L, CDC6, CDC7, CDH11, CDH13, CDK1, CDK2, CDK4, CDK5R1, CDKN1A, CDKN1B, CDKN1C, CDKN2C, CDR2, CDV3, CEBPG, CELF2, CEMIP2, CENPA, CENPC, CENPN, CEP170, CEP250, CEP57, CEP68, CFLAR, CHAF1A, CHCHD2, CHCHD3, CHD2, CHD8, CHRNB1, CHST10, CHST7, CIAO3, CIT, CITED2, CKAP5, CKS1B, CLDN14, CLDN15, CLK1, CLN3, CLN6, CMC4, CNOT1, CNOT3, CNPY3, CNRIP1, CNTNAP1, COA3, COBL, COL12A1, COL15A1, COL6A2, COLGALT1, COMMD4, COMT, COPB1, COPB2, COX15, COX18, COX5B, COX6C, COX7A2, COX7B, COX8A, COXFA4L2, CPD, CPOX, CPS1, CPT2, CREB1, CREBBP, CREG1, CRK, CRKL, CRTAP, CSNK1G2, CSRP1, CSRP2, CTDSPL, CTH, CTNNA1, CTNNA3, CTPS1, CTSO, CUL4A, CXCR4, CXXC5, CYB561, CYB5A, CYCS, CYFIP2, CYP1B1, CYREN, CYRIA, CYTH3, CYTL1, DAGLA, DAXX, DBF4, DBP, DCAF11, DCC, DCPS, DCTN2, DCTN3, DCTN4, DCX, DDIT3, DDN, DDR1, DDX1, DDX17, DDX18, DDX39A, DDX41, DDX5, DDX52, DDX54, DDX56, DENND2B, DENR, DERL1, DESI2, DGAT2, DHCR24, DHRS1, DHRS2, DHX15, DIAPH1, DIAPH3, DIP2A, DKK3, DLC1, DMAC2, DMAC2L, DMD, DMTF1, DNAJB2, DNAJB6, DNAJC21, DNM2, DNMT3A, DOCK1, DOLK, DPM1, DRAM1, DRAP1, DRC4, DSC2, DST, DTNA, DTYMK, DUSP1, DUSP14, DUSP16, DUSP22, DUSP5, DVL1, DYNC2LI1, DYNLL1, DYNLT1, DYRK1A, DYRK2, E2F1, E2F2, ECHDC2, ECI2, ECM1, EDNRB, EEF1D, EFEMP2, EFHD1, EFNA1, EFNA3, EI24, EID2, EIF2AK2, EIF2AK4, EIF2S2, EIF3G, EIF3L, EIF4EBP1, EIF4G3, EIF4H, ELF2, ELK3, ELOC, EMP3, EMSY, ENG, ENTPD5, ENTPD7, EP300, EPB41L1, EPB41L2, EPHX2, EPOR, EPS8, ERAP1, ERBIN, ERC1, ERCC1, ERLIN2, ERRFI1, ESRRA, ETS1, ETV5, EVI2A, EXOSC4, EXOSC7, EXOSC9, EXT1, EZH2, F3, FAABTP, FAAH, FABP5, FAH, FAM135A, FAM13A, FAM167B, FAM171A1, FAM3C, FAM50A, FANCA, FANCG, FAP, FARP2, FBF1, FBLN1, FBN2, FBXO21, FBXO25, FEZ1, FKBP10, FKBP11, FKBP1A, FKTN, FLT3LG, FN1, FOSB, FOXC1, FOXD1, FOXD2, FOXO1, FRRS1, FSCN1, FUS, FXR1, FYN, GABARAPL1, GABRA5, GADD45A, GADD45B, GAS1, GAS7, GATM, GCDH, GCH1, GCSH, GDF10, GEMIN2, GET1, GFOD1, GFUS, GIT2, GJA1, GLDC, GLMN, GLRX, GLRX3, GLUL, GM2A, GNA13, GNAI1, GNAQ, GNAS, GNB1, GNB2, GNG5, GNPTAB, GOLGA1, GOLGA8A, GOT1, GPALPP1, GPC1, GPC3, GPC6, GPI, GPS1, GPX3, GPX4, GPX7, GRIK2, GRK5, GRSF1, GSAP, GSK3B, GSN, GSPT2, GSTK1, GSTM1, GSTM2, GSTM3, GSTO1, GSTT1, GTSF1, GYG2, GYS1, H2AC20, H2BC11, H2BC18, H2BC21, H3C2, H4C1, H4C8, HAGH, HAND2, HAS2, HAT1, HCFC1R1, HCLS1, HDAC1, HDAC3, HDAC5, HDAC7, HDAC8, HEATR5A, HERC5, HERPUD1, HES6, HEXD, HEXIM1, HGS, HHAT, HID1, HIPK3, HLA-E, HMBOX1, HMG20B, HMGA1, HMGCL, HMGCS1, HMGN4, HMOX1, HMX1, HNRNPA1, HNRNPA2B1, HNRNPD, HNRNPR, HOGA1, HOMER3, HPCAL1, HPRT1, HPS4, HPSE, HRAS, HSP90B1, HSPA12A, HSPA4, HUS1, ICAM1, ICAM2, ID1, ID3, ID4, IDH3A, IDH3B, IDS, IFI16, IFI30, IFI35, IFI44, IFI6, IFIT1, IFNAR2, IFNGR1, IGF2BP3, IGF2R, IGFBP2, IGFBP5, IGFBP7, IGFLR1, IKBKG, IL10RB, IL12A, IL13RA1, IL17RB, IL18BP, IL6R, IL6ST, IMMP2L, IMMT, IMPA2, INAVA, INPPL1, INSIG2, IPPK, IQGAP1, IQGAP3, IRS1, ISG15, ISYNA1, ITGA1, ITGA2, ITGA4, ITGA6, ITGA7, ITGB6, ITGB8, ITPR2, ITSN1, JAGN1, JAK2, JAKMIP2, JMJD6, JPT1, KANK1, KARS1, KAT2B, KCNA2, KCNE4, KCNJ10, KCNJ8, KCTD11, KCTD7, KDELR1, KDM5B, KIF1B, KIF1C, KIF20B, KIF2C, KIFC3, KLF10, KLF11, KLF4, KLF5, KLHL2, KLRC3, KPNA2, KPNA5, KPTN, KRCC1, KRT18, L3MBTL3, LAMA2, LAMA3, LAMP2, LARGE1, LARP6, LARP7, LATS1, LATS2, LDLRAD4, LEPROTL1, LGALS1, LGALS3, LGMN, LGR4, LIG1, LIMK2, LIN7A, LIX1, LMBRD1, LMCD1, LMNA, LMNB1, LNPEP, LPAR2, LPCAT1, LPCAT3, LRIG1, LRP8, LRRC59, LSM6, LSR, LSS, LUM, LY96, LYN, LYPD1, LYPD6, M6PR, MACF1, MAGEA6, MAGED2, MAGOH, MAGOHB, MAGT1, MALT1, MAML1, MAML2, MAN2B2, MAOA, MAP1B, MAP2K1, MAP2K3, MAP2K4, MAP2K5, MAP2K6, MAP3K14, MAPK1, MAPK11, MAPK13, MAPK3, MAPK6, MAPK7, MAPK8, MAPK9, MAPRE2, MAPT, MATN2, MCAM, MCAT, MCL1, MCM2, MCM5, MCRIP2, MDFI, MED20, MED22, MEF2A, MEF2C, MEIS1, MEIS2, MET, METAP1, METTL3, MGAT4A, MGAT4B, MGLL, MGP, MIA, MID1, MIOS, MLANA, MLH1, MLLT10, MLLT6, MLST8, MMP14, MMS19, MNAT1, MPPED2, MPV17, MPZ, MREG, MRPL35, MRPL55, MRPS21, MRPS5, MSH3, MSH5, MSRA, MSRB3, MSTO1, MT1F, MT3, MTF1, MTHFD1, MTHFD2, MTM1, MTRF1, MTSS1, MXD1, MXI1, MYB, MYC, MYD88, MYL12A, MYO10, MYO16, MYO5A, MYRF, NAA16, NAB1, NAB2, NAE1, NAGPA, NAP1L1, NASP, NAT1, NAV2, NCAPG2, NCBP1, NCKIPSD, NCLN, NCOA4, NCOA6, NCOA7, NCS1, NDC80, NDEL1, NDUFA1, NDUFA13, NDUFA5, NDUFB10, NDUFS1, NDUFS3, NECAB3, NECTIN2, NEGR1, NELFE, NEU1, NF1, NFIA, NFIL3, NFS1, NFYB, NFYC, NHP2, NID1, NID2, NLGN1, NME1, NME7, NMNAT1, NOCT, NOL3, NOLC1, NOTCH4, NPEPPS, NPM2, NQO1, NR4A1, NR4A2, NR6A1, NRARP, NRIP1, NSD1, NSF, NSUN4, NSUN7, NT5DC2, NTN1, NTS, NUBP1, NUCLEOLIN, NUP160, NUP188, NUP62, NUP88, NUSAP1, OAT, OAZ2, OLIG2, ORC2, OSBPL3, OSBPL8, OTUD4, OTULIN, P3H4, P4HA2, PA2G4, PABPC1, PABPN1, PACSIN3, PAICS, PAIP1, PAIP2, PANX2, PARP1, PAX6, PAX8, PBRM1, PBX3, PCMT1, PCNA, PCNP, PCSK6, PDAP1, PDCD11, PDCD4, PDE3A, PDE3B, PDE4DIP, PDGFC, PDGFRA, PDK1, PDPK1, PELI1, PER1, PEX1, PEX11A, PEX12, PFKP, PFN1, PFN2, PGF, PGGHG, PGM2, PGRMC2, PHB1, PHC1, PHF2, PHF21A, PHF7, PHIP, PHLDA2, PHTF2, PHYH, PI4KA, PI4KB, PICALM, PICK1, PIDD1, PIF1, PIGF, PIGS, PIGZ, PIK3CA, PIK3CD, PIK3R1, PINK1, PIP4K2A, PKN1, PKP2, PLAUR, PLCB1, PLD1, PLD2, PLD6, PLEC, PLEKHG1, PLIN3, PLK2, PLOD2, PLPP5, PML, PNMA8A, PNP, PNRC1, PODXL, POFUT1, POLA1, POLA2, POLD3, POLR1G, POLR2B, POLR2C, POLR2L, POLR3F, POMGNT1, POPDC1, POSTN, PPARD, PPFIA4, PPHLN1, PPIC, PPID, PPIL2, PPM1D, PPME1, PPP1CC, PPP1R14A, PPP1R15A, PPP1R3E, PPP3CB, PPP6C, PPWD1, PRAME, PRCP, PRDX2, PRDX3, PRDX4, PRDX5, PRDX6, PREX1, PRIM2, PRKAA1, PRKACA, PRKACB, PRKAR1A, PRKAR2B, PRKCA, PRKCD, PRKRA, PRMT5, PRNP, PROM1, PRPF40A, PRPSAP1, PRRC1, PRRX1, PSAP, PSIP1, PSMA5, PSMB10, PSMB4, PSMB5, PSMB9, PSMC3, PSMC6, PSMD12, PSMD2, PSMD3, PSME1, PSME2, PSMF1, PTDSS1, PTMA, PTP4A1, PTP4A3, PTPN1, PTPN11, PTPRM, PUM1, PXN, PXYLP1, PYCARD, QKI, QSOX1, RAB11FIP5, RAB13, RAB18, RAB31, RAB4A, RAB5A, RAB5B, RAC1, RAD51, RAD51AP1, RAD54B, RAD54L, RAF1, RALGAPB, RAMP1, RAMP2, RANBP2, RANBP3, RANGAP1, RAP1A, RAP1GAP, RAP2B, RARA, RASD1, RASL11B, RASSF4, RBBP4, RBBP7, RBL1, RBM15, RBM38, RCAN1, RCC1, RCN2, RDH11, RDH5, RECQL5, REEP1, REEP5, RELA, REPS2, RERE, REST, RFC4, RFC5, RFPL2, RFXAP, RGS17, RGS3, RHOB, RHOBTB1, RHOG, RHOT2, RIBC2, RIMKLB, RIOX2, RND2, RNF2, RNF217, RNF4, ROMO1, RPAP1, RPL11, RPL15, RPL18, RPL18A, RPL23, RPL28, RPL29, RPL34, RPL36A, RPL37A, RPL4, RPLP0, RPS11, RPS27A, RPS6, RPS7, RRAGD, RRM2, RRM2B, RRP1, RRP9, RSKR, RTL6, RTL8C, RTN4, RTRAF, RUNX2, RXYLT1, S100B, SAC3D1, SACM1L, SAE1, SAP18, SBDS, SCG5, SCHIP1, SCN4B, SCOC, SDC1, SDC2, SDHA, SEC11C, SEC23IP, SEC31B, SEL1L3, SEMA3C, SEMA4B, SEMA4C, SEMA4G, SERPINE2, SESN1, SESN2, SET, SF3B6, SFPQ, SFRP1, SGCE, SGK1, SGO1, SH3BP1, SH3RF1, SHCBP1, SHMT2, SHROOM3, SHTN1, SIAH1, SIRT2, SIRT5, SIVA1, SKIC8, SKIL, SKP1, SLC12A7, SLC13A3, SLC16A1, SLC16A10, SLC17A5, SLC20A1, SLC23A2, SLC25A10, SLC25A11, SLC25A13, SLC25A37, SLC25A4, SLC26A2, SLC29A1, SLC2A3, SLC33A1, SLC35C1, SLC38A10, SLC38A2, SLC39A13, SLC3A2, SLC66A2, SLC6A8, SLC7A11, SLC7A5, SLCO4A1, SLIRP, SLIT2, SMAD4, SMARCA1, SMARCA2, SMARCC1, SMARCE1, SMC1A, SMC3, SMG6, SMO, SMPDL3B, SNAP29, SNAPIN, SNN, SNRPD2, SNRPE, SNRPF, SNTB1, SNX3, SNX7, SOCS2, SOCS3, SOD2, SORD, SORL1, SP1, SP110, SPDL1, SPHK1, SPON1, SPRY2, SPTBN1, SQSTM1, SRC, SRD5A1, SRP9, SRPK2, SRSF11, SRSF3, SS18L1, SS18L2, SSB, SSBP1, SSBP3, SSH3, ST3GAL1, ST6GALNAC4, ST6GALNAC5, STAMBP, STAT3, STAT5B, STC2, STEAP3, STIM1, STK17A, STK24, STRADA, STRADB, STS, STT3A, STX5, STXBP5, SUB1, SUCLG1, SULF2, SUPV3L1, SV2A, SYNCRIP, SYNPO, TAF1A, TAF1C, TAF2, TAOK1, TAP1, TAPBP, TAX1BP1, TBC1D31, TBC1D8, TBL1XR1, TCEAL1, TCERG1, TCF19, TCF7, TCF7L1, TCFL5, TDG, TESK1, TESK2, TFCP2, TFDP2, TGFA, TGFBR2, TGFBR3, TGOLN2, THAP12, THBS1, THBS2, THOC1, THTPA, TIMELESS, TIMP1, TIMP2, TIMP3, TK1, TLE2, TLE3, TLR3, TMED2, TMED3, TMEM117, TMEM131, TMEM154, TMEM183A, TMEM267, TMEM51, TMSB10, TMSB4X, TNC, TNFAIP1, TNFAIP6, TNFAIP8, TNFRSF19, TNFRSF1A, TNFSF10, TNIK, TNIP1, TNK2, TNKS2, TNRC6A, TOB2, TOPBP1, TP53, TPM3, TPM4, TPP1, TPX2, TRA2A, TRADD, TRAF3, TRAF7, TRAFD1, TRAIP, TRAPPC14, TRAT1, TRIM26, TRIM27, TRIM38, TRIP13, TRIP6, TRMT9B, TRPS1, TRPV4, TSC2, TSC22D1, TSG101, TSHZ1, TSPAN5, TSPAN8, TSPO, TSPYL2, TTC28, TTC39B, TTC39C, TTF2, TUBA1B, TUBD1, TUBG1, TUBGCP6, TUG1, TUSC3, TXNDC11, TXNIP, TYMS, TYR, TYRP1, UBA3, UBE2C, UBE2D1, UBE2E1, UBE2F, UBE2J1, UBE2L6, UBE2M, UBE2R2, UBE3A, UBL4A, UBR5, UCKL1, UCP2, UCP3, UEVLD, UFSP2, UGDH, UGP2, UNKL, UPF1, UPF3B, UQCRC1, UXT, VAMP1, VCP, VCPIP1, VPS36, VPS37B, VPS54, VWA5A, VWF, WASF1, WASL, WDFY3, WDR19, WDR25, WDR45, WWP1, WWP2, XPO1, XPO7, XPR1, XRN2, XYLB, YAF2, YES1, YME1L1, YWHAE, YWHAZ, ZBTB6, ZCCHC2, ZDHHC11, ZDHHC21, ZDHHC9, ZFAND6, ZFP36, ZFP36L1, ZFP36L2, ZFR, ZHX2, ZKSCAN1, ZNF143, ZNF165, ZNF185, ZNF200, ZNF202, ZNF275, ZNF281, ZNF345, ZNF362, ZNF518A, ZNF532, ZNF593, ZNF610, ZNF638, ZNF821, ZSCAN22, ZYX
